Gene lists read by software from the paper's tables and supplementary files (Rummagene). Names were converted to human gene symbols, whatever the organism studied; row order is not kept.

Genes (13): DLG4 DTWD2 TBCD PTPRC DMRTA1 MAGI1 SLCO1B1 PLD2 HDGFL3 CNTN5 BNC1 FZD3 POLR3B
Column: v1.xml-Table_2-Annotated_gene

Paper: PMC3784025
